Paper: PMC9615392
Gene lists read by software from the paper's tables and supplementary files (Rummagene). Names were converted to human gene symbols, whatever the organism studied; row order is not kept.

Column: 12964_2022_984_MOESM3_ESM.docx-0-Gene_names
Caption: pull-down assay and LC/MS–MS analysis were performed to identify candidate proteins that interact with MICALL**2**  Additional file 2. Supplementary Table
Genes (115): ACTB, AIMP1, AIMP2, ALDOB, ANXA2, ATP23, CALML5, CHEK1, CORO1A, DCD, DLD, DLST, EEF1A1, ENO1, ERLIN1, FUS, G3BP1, GAPDH, GNAI2, H1-2, H1-5, H2AC4, H2BC26, H3C1, H4C1, HBD, HNRNPA2B1, HNRNPA3, HNRNPC, HNRNPH1, HNRNPK, ILF2, KHDRBS1, KLHDC10, LCN1, LGALS4, LOC102724594, LSM14A, LUC7L2, MACROH2A1, NONO, NPM1, NUBPL, PDHA1, PDHB, PDHX, PHB2, PON1, PPP1CB, PYCR1, RAB13, RAB8A, RPL10, RPL10A, RPL12, RPL13, RPL13A, RPL14, RPL15, RPL17, RPL18, RPL18A, RPL19, RPL23, RPL23A, RPL24, RPL26, RPL27, RPL27A, RPL28, RPL29, RPL3, RPL34, RPL35, RPL4, RPL5, RPL6, RPL7, RPL7A, RPL8, RPLP0, RPS11, RPS13, RPS14, RPS16, RPS18, RPS2, RPS23, RPS25, RPS26, RPS27A, RPS3, RPS3A, RPS4X, RPS6, RPS7, RPS8, RPS9, SERBP1, SET, SLC25A3, SLC25A5, SLC2A14, SRSF3, SRSF4, STOML2, STX5, TRIM21, TSC22D4, TUBA1B, TUBB, TUBB4B, U2AF2, VASP, YBX1
